Source: Rummagene, which extracts columns of genes from supplementary tables. Genes are given as human symbols even where the study used another organism, and not in the table's order.

Genes (6): INSR, SERPINB1, UCN2, QPCT, NR3C2, PRB1
Column: fpsyg-10-01821.nxml--Motivational_climate; fpsyg-10-01821.nxml--Motivational_climate_1
Caption: Figure 3 and **Table 4**  Regression weights and standardized regression weights in non-active students (<3 h/week of PA)RESCLEIIRPMURMRPCTAPACOSEC

Genes (8): NR3C2, PRB1, AQP1, SERPINB1, QPCT, PC, UCN2, INSR
Column: fpsyg-10-01821.nxml--Unnamed_0
Caption: Figure 3 and **Table 4**  Regression weights and standardized regression weights in non-active students (<3 h/week of PA)RESCLEIIRPMURMRPCTAPACOSEC

Paper: PMC6691152
